Gene lists read by software from the paper's tables and supplementary files (Rummagene). Names were converted to human gene symbols, whatever the organism studied; row order is not kept.

Genes (7): APOA1 ATP11B CST3 CST5 KRT9 MUC7 SERPINC1
Column: proteomes-09-00033.nxml--Proteins
Caption: **Table 3**  Selection of differentially expressed proteins involved in caries (fold change-up and down-regulation values obtained by iTRAQ). The proteins highlighted in red are more biologically relevant to caries pathologyS100A7AMY2BDEFB4ADCDRBP4BPIFB2PRB2MUC19MUC5BIL36GAMY1ASTATHCST3APOA2CST5KRT9BPIFB1APOA1MUC7SERPINC1CST4CST1C6C3C9BPIKRT77KRT19DEFA3DEFA1SPRR1AKRT74ATP11BPRR4ORM2ALB

Paper: PMC8293329
